Source: Rummagene, which extracts columns of genes from supplementary tables. Genes are given as human symbols even where the study used another organism, and not in the table's order.

Genes (8): CDK1, PARP1, ATR, WEE1, LIG4, CHEK1, PRKDC, ATM
Column: 41392_2020_Article_150.nxml--Unnamed_0
Caption: damage. Table 2 lists the targeted proteins involved in the response to radiotherapy. Table **3**  DDR inhibitors and their association with radiotherapy resistanceDNA-PKcsATMATRHIF-1HDACWEE1CDK1CHK1

Genes (8): ATM, SETD2, PRKDC, ATR, CDK1, HDAC9, WEE1, CHEK1
Column: 41392_2020_Article_150.nxml--Target
Caption: damage. Table 2 lists the targeted proteins involved in the response to radiotherapy. Table **3**  DDR inhibitors and their association with radiotherapy resistanceDNA-PKcsATMATRHIF-1HDACWEE1CDK1CHK1

Paper: PMC7192953
